Gene lists read by software from the paper's tables and supplementary files (Rummagene). Names were converted to human gene symbols, whatever the organism studied; row order is not kept.

Genes (8): MYH6, MYH7, MYL2, MYL7, RYR2, SCN5A, TNNI1, TNNI3
Column: main.nxml--Gene
Caption: hGAPDHMYH7MYH6TNNI1TNNI3SCN5ARYR2SERCAMYL2MYL7

Paper: PMC7884910
